Paper: PMC7021836
Gene lists read by software from the paper's tables and supplementary files (Rummagene). Names were converted to human gene symbols, whatever the organism studied; row order is not kept.

Column: 41389_2020_203_MOESM1_ESM.docx-0-gene
Caption: evaluated the effect of miR-378a-5p on the expression of some target genes (Supplementary Table **1**)  Table S1
Genes (5): SP1 SUFU KLF9 HOXD10 STAMBP

Column: 41389_2020_203_MOESM2_ESM.docx-0-List_of_Primers
Caption: Transcription Kit (Applied Biosystem) and real-time-PCR was carried out in a final volume of **2**  Table S2
Genes (7): SP1 STAMBP BCL2 SUFU KLF9 HOXD10 GAPDH
